Paper: PMC11568983
Source: Rummagene, which extracts columns of genes from supplementary tables. Genes are given as human symbols even where the study used another organism, and not in the table's order.

Column: 10238_2024_1507_MOESM2_ESM.docx-0-Symbol
Genes (5): CXCL10 GAPDH IL6 MMP3 NSUN5
